Paper: PMC12374663
Source: Rummagene, which extracts columns of genes from supplementary tables. Genes are given as human symbols even where the study used another organism, and not in the table's order.

Column: jitc-13-8-s003.docx-0-GOBP_LACTATE_METABOLIC_PROCESS
Genes (15): LDHA, HIF1A, LDHB, HAGH, PER2, LDHC, PNKD, TIGAR, ACTN3, LDHAL6B, PARK7, SLC25A12, LDHD, TP53, PFKFB2

Column: jitc-13-8-s003.docx-0-HP_INCREASED_SERUM_LACTATE
Genes (182): SLC7A7, NDUFAF2, UQCC3, PC, POLG2, SERAC1, LIAS, OCRL, NDUFA13, NDUFAF1, MRPS14, CYP27A1, COX20, NDUFB9, PYGL, PDSS1, MT-CO2, ATAD3A, COX5A, PNPLA8, LIPT2, SDHA, MT-ND1, SURF1, MT-ND2, ISCU, SCO1, NDUFS8, PITRM1, MT-ATP6, PNPT1, TMEM126B, SLC25A10, MRPS16, DGUOK, HTRA2, MRPS34, COXFA4, WARS2, COQ4, POLG, HMGCL, ACAT1, MRPS22, RRM2B, MTRFR, FARS2, DLD, DARS2, LONP1, LYRM7, MICOS13, AGK, CHCHD10, CARS2, TMEM70, SLC25A26, TIMM50, COX10, NDUFV1, COX8A, COQ9, TXN2, SLC25A4, NDUFAF5, YARS1, COX15, YARS2, MTO1, CYC1, ECHS1, SYNJ1, AARS2, TSFM, TRMT10C, TACO1, MT-ND5, KARS1, PDSS2, COX14, NGLY1, NDUFA9, NDUFA10, OGDH, NDUFA8, PDP1, ACAT2, MRPL44, TRMU, NDUFA1, SLC25A42, TRMT5, HPDL, EARS2, PET117, NDUFS1, NDUFS7, CA5A, PDHX, ISCA1, NDUFS2, NDUFB8, SFXN4, PET100, COQ2, GYS2, SCO2, TWNK, MT-ND3, NDUFC2, C1QBP, UQCRB, FOXRED1, ACAD9, NAXE, GFM1, PUS1, FBXL4, MT-CO1, GTPBP3, RARS2, TUFM, DNM1L, HIBCH, TARS2, RARS1, NARS2, LIPT1, LDHA, MT-ND6, MRPL12, ATPAF2, SUCLG1, HS6ST2, LRPPRC, MPC1, COX6B1, MT-ND4, HSD17B10, FASTKD2, TIMM22, GFM2, NFS1, BCS1L, RNASEH1, MDH2, SDHB, UQCRC2, AIFM1, NDUFA12, PNPO, CLPB, TK2, UQCRQ, COQ8A, PHKG2, SOD1, DNAJC19, PDHA1, TANGO2, MT-CO3, PMPCB, MRPL3, COX4I1, NDUFS3, NDUFV2, MIPEP, FDX2, NDUFA11, SLC19A3, NDUFS4, MTFMT, COX6A2, NDUFAF3, NDUFA2, SLC25A3, NDUFAF6, RMND1, GOT2, MRPS28, ADAMTS13, MECP2

Column: jitc-13-8-s003.docx-0-HP_LACTIC_ACIDOSIS
Genes (169): RRM2B, NDUFB3, PDHB, COX8A, PPM1B, MRPS7, PCCB, TANGO2, GFER, DLD, MICOS13, MPC1, HSD17B10, TRMT10C, MTO1, MRPS16, SDHD, ETHE1, ISCU, PHKG2, NDUFA11, COQ2, TKFC, SLC25A42, LIAS, GATB, SLC13A5, QRSL1, PDHX, POLG, NDUFB10, NDUFV1, NDUFB9, ATPAF2, TUFM, GATC, SDHA, COXFA4, TSFM, PC, CA5A, NDUFS8, AARS2, SERAC1, NDUFAF6, NDUFS1, WARS2, AGK, NDUFB11, BCKDHB, SLC3A1, SURF1, FH, TRMU, SLC25A13, MT-ND3, MRPS14, PET100, TYMP, PMPCA, SLC25A26, COQ9, NDUFAF5, TMEM70, TIMMDC1, COX6B1, TAFAZZIN, NDUFAF8, HADHA, LYRM4, ELAC2, COX16, NAXE, SUCLA2, COQ8A, MT-ND1, SUCLG1, ATP5F1E, LRPPRC, NDUFAF3, MT-CYB, RYR1, LYRM7, DLAT, BOLA3, PNPLA8, COA6, MT-CO2, NDUFAF1, NDUFS2, LARS1, FOXRED1, DNM1L, NDUFS7, NDUFAF2, NUBPL, MT-ND5, FARS2, MRPS34, NFU1, TPK1, CYC1, FBP1, MIPEP, NDUFA8, NDUFAF4, SFXN4, PDHA1, UQCRFS1, NDUFS4, NADK2, HADHB, NDUFS6, RMND1, DBT, MT-CO1, LONP1, MLYCD, NDUFA1, PYGL, MT-ND6, YARS2, DGUOK, ACAD9, GTPBP3, LARS2, PCCA, EARS2, NDUFV2, ALDH7A1, G6PC1, NDUFA6, TK2, PDP1, PHKA2, SLC37A4, USP18, CAMKMT, SQOR, PREPL, HADH, MPV17, FBXL4, MT-ND4, MT-ND2, PUS1, UQCC3, COA8, ATP5F1D, PLPBP, LIPT2, NDUFS3, MT-CO3, ALDOB, PCK1, NDUFA10, SLC25A4, BCKDHA, SLC25A19, PDSS2, LIPT1, BCS1L, SLC25A3, TRNT1, IBA57, TMEM126B, SCO2, OGDH, COX10

Column: jitc-13-8-s003.docx-0-HP_LACTICACIDURIA
Genes (19): PDP1, SUCLG1, MT-ND5, NDUFS4, TMEM126B, NFS1, MT-ND1, LDHD, MT-ND4, MT-ND6, MT-ND2, GATM, MT-ATP6, HSD17B10, SLC25A21, PET117, SDHD, NDUFB10, MT-ND3

Column: jitc-13-8-s003.docx-0-HP_SEVERE_LACTIC_ACIDOSIS
Genes (7): COX16, COQ2, TRMU, PDHA1, SLC25A26, PDSS2, NDUFS4
